Gene lists read by software from the paper's tables and supplementary files (Rummagene). Names were converted to human gene symbols, whatever the organism studied; row order is not kept.

Genes (1735): AAK1, AARS1, ABCB7, ABCD1, ABCD3, ABCF1, ABHD12, ABL1, ABL2, ACACB, ACAD10, ACAD8, ACADVL, ACLY, ACO2, ACOX1, ACOX3, ACSL1, ACSL3, ACTB, ACTG1, ACTL6A, ACTL8, ACTN1, ACTN4, ACTR2, ACTR3, ACVR1, ACVR1B, ACVR2B, ACVRL1, ADAR, ADCK1, ADCY7, ADGRE2, ADK, ADSS2, AFF1, AFF3, AFF4, AGPAT1, AGPAT2, AGPAT5, AGPS, AHCTF1, AHCY, AHNAK, AIFM1, AIP, AK2, AKAP4, AKAP8L, AKAP9, AKT1, AKT2, ALDH1B1, ALDH3A2, ALDH9A1, ALDOA, ALG1, ALG3, ALG5, ALG8, ALOX5AP, ALYREF, AMPD1, ANAPC7, ANKRD22, ANKRD30A, ANKRD44, ANKRD54, ANKRD66, ANP32A, ANP32B, ANP32E, ANXA11, ANXA6, AP1B1, AP1G1, AP1M1, AP1S1, AP3B1, AP3D1, APEH, APEX1, APEX2, APOBEC3B, APOBEC3C, APRT, ARAF, ARFGEF1, ARFGEF3, ARG1, ARHGAP45, ARHGDIA, ARHGDIB, ARHGEF2, ARHGEF40, ARID3A, ARMCX3, ARPC1B, ARPC2, ARPC3, ARPC4, ASPH, ASS1, ATAD3A, ATAD3B, ATG14, ATIC, ATM, ATP12A, ATP13A1, ATP1A1, ATP1B3, ATP2A2, ATP2A3, ATP5F1A, ATP5F1B, ATP5F1C, ATP5F1D, ATP5IF1, ATP5ME, ATP5MF, ATP5MG, ATP5MJ, ATP5MK, ATP5PB, ATP5PD, ATP5PF, ATP5PO, ATP6V1H, ATR, ATXN10, AUP1, AURKA, AURKB, AZGP1, AZI2, B3GALT6, B3GAT3, BAG2, BAX, BCAP31, BDH1, BDH2, BECN1, BLMH, BLVRB, BMP2K, BMPR1A, BMPR2, BOLA2, BRAF, BRD4, BRI3BP, BRIX1, BSG, BTF3, BTK, BUB1, BYSL, BZW2, C1QBP, C2CD5, C4orf36, C5orf22, C8orf33, CAB39, CABLES1, CABLES2, CACYBP, CAD, CALCOCO2, CALM1, CALML5, CALR, CAMK2D, CAMK2G, CAMKK2, CAND1, CANX, CAP1, CAPG, CAPN1, CAPRIN1, CAPZA1, CAPZB, CARD14, CARD19, CARM1, CASP14, CAT, CBL, CBR1, CBX4, CCAR2, CCDC124, CCDC127, CCDC158, CCDC167, CCDC18, CCDC47, CCDC59, CCNA2, CCNB1, CCNB2, CCNE1, CCNE2, CCNH, CCNI, CCNK, CCNQ, CCNT1, CCNT2, CCR1, CCT2, CCT3, CCT4, CCT5, CCT6A, CCT6B, CCT7, CCT8, CD74, CDC37, CDC42, CDC42BPB, CDC5L, CDC7, CDCA2, CDIPT, CDK1, CDK10, CDK12, CDK13, CDK16, CDK2, CDK3, CDK4, CDK5, CDK6, CDK7, CDK8, CDK9, CDR2, CDSN, CEBPZ, CEBPZOS, CEP104, CEP162, CEP170, CEP78, CEP97, CEPT1, CERS2, CERS5, CERS6, CFL1, CHCHD1, CHCHD3, CHCHD6, CHD2, CHD3, CHEK1, CHI3L1, CHLSN, CHP1, CHSY1, CHTOP, CIAO2B, CIBAR2, CIRBP, CISD2, CISD3, CIT, CKS1B, CKS2, CLASP2, CLEC11A, CLIC1, CLK1, CLK2, CLK4, CLN6, CLPTM1, CLPTM1L, CLTA, CLTC, CLTCL1, CMC1, CMSS1, CMTM6, CNBP, CNIH4, CNN2, COBLL1, COG1, COG5, COG8, COLGALT1, COMT, COPA, COPB1, COPB2, COPG1, COPG2, COPS4, COQ8A, CORO1A, COTL1, COX15, COX16, COX4I1, COX5A, COX5B, COX6C, COX7A2, COXFA4, CPOX, CPT1A, CRKL, CRY2, CS, CSDE1, CSE1L, CSF1R, CSK, CSNK1A1, CSNK1D, CSNK1E, CSNK1G1, CSNK1G2, CSNK1G3, CSNK2A2, CSNK2B, CSRP1, CSTA, CSTB, CTPS1, CTSB, CTSC, CTSD, CTSZ, CYB5R3, CYBA, CYC1, CYCS, CYP51A1, DAD1, DAP3, DARS1, DBF4, DBI, DBNL, DCAF13, DCAF7, DCD, DCK, DCTD, DCTPP1, DDB1, DDOST, DDX17, DDX18, DDX21, DDX24, DDX39B, DDX3X, DDX3Y, DDX5, DDX51, DDX52, DDX6, DECR1, DECR2, DEK, DERL1, DERL2, DGAT1, DGKE, DGKZ, DHCR24, DHCR7, DHRS7B, DHX15, DHX30, DHX33, DHX35, DHX9, DICER1, DIMT1, DKC1, DLAT, DLD, DLST, DMAC2, DMPK, DNAH9, DNAJA1, DNAJA2, DNAJA3, DNAJB12, DNAJB6, DNAJC15, DNAJC19, DNAJC9, DNPEP, DOCK2, DOCK8, DPM1, DPM3, DPYSL2, DRC4, DSC1, DSC3, DSG1, DSP, DUT, DYM, DYNC1H1, DYNC1I2, DYNC1LI1, DYNLL1, DYNLL2, DYRK1A, DYRK1B, EBNA1BP2, EBP, ECH1, ECHS1, EEF1B2, EEF1D, EEF1G, EEF2, EFCAB14, EFR3A, EFTUD2, EGFL7, EHD4, EI24, EIF2AK1, EIF2AK4, EIF2B4, EIF2S1, EIF2S2, EIF3A, EIF3B, EIF3D, EIF3E, EIF3F, EIF3G, EIF3H, EIF3I, EIF3J, EIF3K, EIF3L, EIF3M, EIF4B, EIF4G1, EIF4H, EIF5, EIF5B, EIF6, ELAVL1, ELF1, ELOB, ELOC, ELOVL1, ELOVL5, ELP3, EMC1, EMD, ENDOD1, ENO1, ENTPD5, EPB41L2, EPDR1, EPHB3, EPHB4, EPPK1, EPRS1, EPS8L1, ERCC2, ERH, ERI1, ERMP1, ERN1, ERP29, ESPL1, ESYT1, ESYT2, F10, FABP5, FADS1, FADS2, FAH, FAM120A, FAM222B, FANCI, FAR1, FARSA, FARSB, FASN, FAU, FAXDC2, FBL, FBXL3, FBXO22, FCHSD2, FDFT1, FDPS, FECH, FEN1, FER, FERMT3, FES, FGFR1OP2, FGR, FH, FHIP1A, FIBP, FKBP1A, FKBP4, FKBP8, FLAD1, FLNA, FLT1, FLT3, FMNL1, FN3KRP, FRG1, FRYL, FSIP2, FTL, FTSJ3, FUS, FYN, G3BP1, GADD45GIP1, GAK, GALC, GANAB, GAPDH, GAPVD1, GART, GATAD2A, GBA1, GBE1, GCDH, GCN1, GEMIN4, GEMIN5, GGCT, GGH, GHDC, GLMN, GLUL, GMPS, GNA13, GNG5, GNL2, GNL3, GOLT1B, GOT2, GPAT4, GPI, GPR33, GRAMD1A, GRB2, GREB1, GRK2, GRK6, GRWD1, GSDMA, GSDMD, GSK3A, GSK3B, GSKIP, GSN, GSTP1, GTF2I, GTF3A, GTF3C3, GTF3C4, GTPBP4, H1-2, H1-5, H4C1, HACD3, HACL2, HADHA, HADHB, HAL, HASPIN, HAT1, HAX1, HCCS, HCK, HCLS1, HDAC10, HDAC6, HDGF, HHLA1, HIGD1A, HINT1, HIPK2, HIPK3, HJURP, HLA-A, HLA-B, HLA-C, HM13, HMGB1, HMGB2, HMGB3, HMGCL, HMGCR, HMOX2, HNRNPA0, HNRNPA2B1, HNRNPA3, HNRNPAB, HNRNPC, HNRNPD, HNRNPF, HNRNPH3, HNRNPK, HNRNPL, HNRNPM, HNRNPR, HNRNPU, HNRNPUL1, HNRNPUL2, HOXB4, HP1BP3, HPSE2, HSD17B10, HSD17B11, HSD17B12, HSD17B4, HSF1, HSP90AA1, HSP90AB1, HSP90B1, HSPA1L, HSPA4, HSPA5, HSPA8, HSPA9, HSPB1, HSPD1, HSPE1, HSPH1, HTT, HUWE1, HVCN1, HYCC1, HYCC2, HYOU1, IAH1, IARS1, IDE, IDH2, IGF1R, IGF2R, IGLL1, IGSF10, IKBKE, IKZF1, IKZF3, IL1RAP, ILF2, ILF3, IMMT, IMPDH2, INCENP, INSR, INTS6, INTS7, IPO4, IPO5, IPO7, IQCE, IQGAP1, IQGAP2, IQGAP3, IQSEC2, IRAK1, IRAK3, IRAK4, ITGA4, ITGAL, ITGAX, ITGB2, JAGN1, JAK1, JAK2, JUP, KARS1, KATNAL2, KCNJ8, KCNT2, KDELR1, KHDRBS1, KHK, KHSRP, KIZ, KLHL12, KLHL25, KMT2A, KNOP1, KPNA2, KPNB1, KPRP, KRT6B, KRTAP11-1, KRTCAP2, KTN1, LACTB, LAGE3, LAMB2, LAMB3, LAMP1, LAMP2, LARP1, LARP4B, LARP7, LARS1, LAS1L, LASP1, LATS1, LATS2, LBR, LCP1, LDHA, LDHB, LETM1, LETMD1, LGALS1, LGALS3BP, LGALS7, LIMK1, LIMK2, LMAN1, LMBR1, LMBRD2, LMNA, LMNB1, LNX1, LONP1, LPCAT1, LPCAT2, LPCAT3, LRPPRC, LRRC59, LSM14A, LSM14B, LTN1, LYAR, LYN, LYPLA2, LYZ, LZIC, MAD2L1, MAGEC3, MAGI1, MAGT1, MAN2B1, MAP2K1, MAP2K2, MAP2K3, MAP2K4, MAP2K5, MAP2K6, MAP3K1, MAP3K11, MAP3K12, MAP3K2, MAP3K20, MAP3K3, MAP3K4, MAP3K5, MAP3K6, MAP4K1, MAP4K2, MAP4K3, MAP4K5, MAP7D1, MAP7D3, MAPK1, MAPK10, MAPK11, MAPK14, MAPK15, MAPK3, MAPK7, MAPK8, MAPK9, MAPKAPK5, MAPRE1, MARK2, MARK3, MARK4, MAST4, MAT2A, MATR3, MBOAT7, MCM2, MCM3, MCM4, MCM5, MCM6, MCM7, MCU, MDH1, MDH2, MDN1, MELK, MESP1, MFSD1, MGAT2, MGST1, MGST3, MICOS13, MICU1, MICU2, MIDEAS, MIF, MKI67, MKNK1, MLEC, MLLT1, MLST8, MNAT1, MNDA, MOGS, MORC4, MPC2, MPO, MPV17L2, MRC2, MRPL11, MRPL12, MRPL13, MRPL14, MRPL17, MRPL23, MRPL24, MRPL3, MRPL33, MRPL38, MRPL4, MRPL43, MRPL44, MRPL46, MRPL50, MRPL53, MRPL54, MRPS10, MRPS11, MRPS14, MRPS15, MRPS16, MRPS17, MRPS18B, MRPS2, MRPS21, MRPS22, MRPS23, MRPS24, MRPS25, MRPS26, MRPS27, MRPS28, MRPS31, MRPS33, MRPS34, MRPS35, MRPS6, MRPS7, MRPS9, MRTO4, MSMO1, MSN, MT-ATP6, MT-CO1, MT-CO2, MT-ND1, MT-ND4, MTCH2, MTDH, MTHFD1, MTOR, MTX2, MYADM, MYBBP1A, MYDGF, MYH9, MYL6, MYLK, MYO19, MYO1G, N4BP2L1, NACA, NARS1, NASP, NAV2, NCBP1, NCBP2, NCBP2AS2, NCCRP1, NCKAP1L, NDUFA12, NDUFA13, NDUFA3, NDUFA8, NDUFA9, NDUFAF3, NDUFAF6, NDUFB10, NDUFB4, NDUFB6, NDUFB9, NDUFS1, NDUFS3, NEK1, NEK2, NEK3, NEK6, NEK9, NETO1, NHP2, NIFK, NIP7, NIT1, NKRF, NLK, NME1, NMRAL1, NNT, NOB1, NOC2L, NOC3L, NOC4L, NOLC1, NONO, NOP10, NOP14, NOP2, NOP56, NOP58, NPEPPS, NPM1, NQO1, NQO2, NRBF2, NSF, NSUN2, NSUN5, NT5DC2, NUCLEOLIN, NUDC, NUDT14, NUDT21, NUDT5, NUMA1, NUP153, NUP155, NUP160, NUP188, NUP205, NUP210, NUSAP1, OLA1, OPA1, OPA3, ORMDL3, OSBPL8, OSGEP, OSTC, OTUD4, OTUD5, OTULINL, OXA1L, P4HA1, P4HB, PA2G4, PABPC4, PAFAH1B3, PAG1, PAICS, PAK4, PAK5, PAK6, PAM16, PAN3, PARK7, PARL, PARP1, PARP16, PARVG, PASK, PCBP1, PCMT1, PCNA, PCNT, PDCD10, PDCD11, PDCD6, PDCD6IP, PDE12, PDE7A, PDF, PDHA1, PDHB, PDHX, PDIA3, PDIA4, PDIA6, PDXK, PEBP1, PELP1, PES1, PEX1, PEX11B, PEX16, PEX3, PEX6, PFKL, PFKM, PFKP, PFN1, PGAM5, PGBD4, PGD, PGK1, PGR, PHB1, PHB2, PHF14, PHF5A, PHGDH, PHKA2, PHKB, PHKG2, PI4KA, PI4KB, PIGR, PIGS, PIGT, PIK3AP1, PIK3C2A, PIK3C2B, PIK3C3, PIK3CA, PIK3CB, PIK3CD, PIK3CG, PIK3R1, PIK3R2, PIK3R3, PIK3R4, PIK3R5, PIKFYVE, PIM1, PIM3, PINX1, PIP, PKM, PKMYT1, PKN1, PKN2, PKN3, PKP1, PLD1, PLEC, PLEKHA5, PLGRKT, PLK1, PLK4, PLXNB1, PNKD, PNP, PNPLA6, PNPLA8, POF1B, POGK, POLDIP3, POLR1A, POLR1E, POLR1G, POLR2E, POLRMT, POP1, PPFIBP1, PPIA, PPIB, PPM1G, PPP1CA, PPP2R1A, PPP2R2A, PPP4C, PPP4R3A, PPP6C, PPP6R1, PPT1, PRDX1, PRDX2, PRDX3, PRDX4, PRDX6, PREB, PRKAA1, PRKAB1, PRKAB2, PRKACA, PRKACB, PRKACG, PRKAG1, PRKAG2, PRKAR2A, PRKCA, PRKCB, PRKCD, PRKCI, PRKCQ, PRKCSH, PRKD2, PRKD3, PRKDC, PRKRA, PRMT1, PRP4K, PRPF19, PRPF40A, PRPF8, PRSS3, PRSS56, PRTN3, PSAT1, PSMA1, PSMA2, PSMA3, PSMA4, PSMA5, PSMA6, PSMB1, PSMB2, PSMB3, PSMB4, PSMB5, PSMB6, PSMB8, PSMC1, PSMC2, PSMC3, PSMC4, PSMC5, PSMC6, PSMD1, PSMD11, PSMD12, PSMD14, PSMD2, PSMD3, PSMD6, PSMD7, PSMD8, PSME1, PSME2, PSME3, PSTPIP2, PTBP1, PTCD3, PTDSS1, PTDSS2, PTER, PTGR3, PTK2, PTK2B, PTK6, PTMA, PTPMT1, PTPN6, PUM3, PURA, PURB, PWP1, PXMP4, PYCARD, PYGB, PYGL, PYGM, QPCTL, RAB10, RAB14, RAB18, RAB1A, RAB35, RAB5A, RAB5B, RAB5C, RAB7A, RAB8A, RABL3, RACK1, RAD23B, RAD50, RAD54L2, RAF1, RALY, RAN, RANBP1, RAPGEF6, RARS1, RASAL3, RASSF2, RASSF5, RAVER1, RBBP4, RBL1, RBL2, RBM14, RBM28, RBM3, RBM34, RCC2, RDH13, RECQL4, RER1, RFC1, RFC2, RFC3, RFC4, RFC5, RFT1, RHOF, RIOK2, RIPK2, RIPK3, RNF180, RNF213, RNF5, RNH1, RNMT, RO60, ROCK1, ROCK2, ROR2, RPA1, RPF2, RPL10, RPL10A, RPL11, RPL12, RPL13, RPL13A, RPL14, RPL15, RPL17, RPL18, RPL18A, RPL19, RPL21, RPL22, RPL22L1, RPL23, RPL23A, RPL24, RPL27, RPL27A, RPL28, RPL29, RPL3, RPL30, RPL31, RPL34, RPL35, RPL35A, RPL36, RPL36A, RPL36AL, RPL37A, RPL38, RPL4, RPL5, RPL6, RPL7, RPL7A, RPL8, RPL9, RPLP1, RPLP2, RPN1, RPN2, RPS10, RPS11, RPS12, RPS13, RPS14, RPS15, RPS15A, RPS16, RPS17, RPS18, RPS19, RPS20, RPS21, RPS23, RPS24, RPS25, RPS27, RPS27L, RPS28, RPS29, RPS3, RPS3A, RPS4X, RPS4Y1, RPS5, RPS6, RPS6KA1, RPS6KA3, RPS6KA4, RPS6KA5, RPS6KB1, RPS7, RPS8, RPS9, RPSA, RRBP1, RREB1, RRM1, RRP12, RRP15, RRP1B, RRS1, RSU1, RTN3, RTTN, RUBCN, RUVBL1, RUVBL2, RYR2, S100A11, S100A14, S100A4, S100A6, S100A7, S100A8, S100A9, SACK1H, SAMD1, SAMM50, SART1, SART3, SBSN, SCAMP3, SCCPDH, SCD, SCO1, SCO2, SDAD1, SDHA, SDHB, SDR16C5, SEC13, SEC16A, SEC22B, SEC23A, SEC23B, SEC24C, SEC61B, SEC61G, SEC63, SENP3, SERBP1, SERPINB12, SERPINB3, SERPINB4, SF1, SF3A1, SF3B1, SF3B2, SF3B3, SF3B4, SF3B5, SF3B6, SFN, SFPQ, SGK3, SGPL1, SH3BGRL3, SHMT2, SIDT1, SIGMAR1, SIK2, SIK3, SKIC2, SKP2, SLC16A1, SLC16A3, SLC1A5, SLC25A1, SLC25A11, SLC25A12, SLC25A13, SLC25A17, SLC25A19, SLC25A3, SLC25A5, SLC27A4, SLC2A1, SLC2A5, SLC30A7, SLC33A1, SLC35B2, SLC35E1, SLC39A11, SLC39A14, SLC39A3, SLC39A7, SLC3A2, SLC43A3, SLC44A1, SLC5A6, SLC7A1, SLC7A5, SLIRP, SLK, SLMAP, SLU7, SLX9, SMC2, SMC4, SMIM20, SMPD4, SNAPC4, SND1, SNRNP200, SNRPA, SNRPB2, SNRPD1, SNRPD2, SNRPD3, SNRPE, SNRPF, SNU13, SNW1, SNX17, SNX2, SOAT1, SOD1, SON, SOS1, SP1, SPATA31H1, SPCS2, SPCS3, SPEG, SPESP1, SPOUT1, SPR, SPTLC1, SPTLC2, SQOR, SQSTM1, SRC, SRP14, SRP54, SRP68, SRP72, SRP9, SRRM2, SRRT, SRSF1, SRSF2, SRSF3, SRSF4, SRSF5, SRSF6, SRSF7, SRSF9, SSB, SSBP1, SSR1, SSR3, SSR4, SSRP1, STAU1, STAU2, STIP1, STK10, STK11, STK16, STK17B, STK3, STK4, STMN1, STMN2, STOM, STOML2, STRADA, STRN, STRN4, STT3A, STT3B, STX10, STXBP1, SUB1, SUGP2, SUN2, SUPT16H, SURF4, SWT1, SYDE1, SYK, SYNCRIP, SYNE1, SYNGR1, SYNM, SYNRG, SYVN1, TADA1, TADA2A, TAGLN2, TALDO1, TANK, TAOK1, TAOK2, TAOK3, TAP2, TAPBP, TARBP1, TARDBP, TARS1, TBCA, TBK1, TBKBP1, TBL2, TCEA1, TCERG1, TCOF1, TCP1, TEC, TECR, TELO2, TESK1, TESK2, TEX10, TEX264, TFAM, TFB1M, TFRC, TGFBR1, TGFBR2, TGFBR3, TGM1, TGM3, THEM6, THOC2, TIMM21, TIMM29, TIMM44, TIMM50, TK1, TKT, TLN1, TM9SF2, TM9SF3, TMCO1, TMED10, TMED2, TMED9, TMEM106B, TMEM109, TMEM161A, TMEM165, TMEM205, TMEM258, TMEM33, TMEM41B, TMEM43, TMEM70, TMEM97, TMPO, TMSB4X, TMX1, TNK2, TNS3, TOMM20, TOMM70, TOP1, TOP2A, TOP2B, TOPBP1, TP53RK, TPI1, TPM4, TPP1, TPR, TPRKB, TPT1, TRA2B, TRAF2, TRAF3IP3, TRAF7, TRAM1, TRAP1, TRAPPC5, TRIM25, TRIM28, TRIM54, TRIM56, TRIM59, TRMT10C, TRMT1L, TRMT2A, TRMT61A, TRMU, TRRAP, TSPAN15, TSPO, TSR1, TSSK6, TTC14, TTC7A, TTC7B, TTI1, TTK, TTN, TUBA1B, TUBA1C, TUBA4A, TUBAL3, TUBB, TUBB3, TUBB4A, TUBB4B, TUBB6, TUBB8, TUBGCP3, TUFM, TXN, TXNDC5, TYK2, U2SURP, UACA, UBA1, UBA52, UBASH3B, UBE3A, UBE3C, UBTF, UCHL5, UFL1, UHMK1, ULK1, ULK3, UNC13D, UNC93B1, UPF1, UQCC5, UQCR10, UQCRC1, UQCRC2, UQCRH, URB2, USP7, UTP14A, UTP15, UVRAG, VAC14, VAMP8, VARS1, VAT1, VCP, VDAC1, VDAC2, VDAC3, VEZF1, VIM, VKORC1L1, VMP1, VPS35, WBP11, WDR1, WDR12, WDR18, WDR5, WEE1, WIZ, XPO1, XPO7, XPOT, XRCC5, XRCC6, XRN2, XXYLT1, YARS1, YBX1, YBX3, YEATS4, YES1, YIF1A, YIF1B, YIPF5, YME1L1, YTHDF2, YWHAB, YWHAE, YWHAG, YWHAH, YWHAQ, YWHAZ, ZBTB37, ZC3HAV1, ZFC3H1, ZFP91, ZGPAT, ZKSCAN8, ZMYND8, ZNF24, ZNF316, ZNF408, ZNF502, ZNF574, ZNF592, ZNF622, ZNF687, ZNF787, ZNHIT6, ZW10, ZWILCH
Column: EMS118351-supplement-Supp_Data_Set_1_13_Aug.xlsx-Alisertib_profile-Unnamed_2

Paper: PMC7610535 (part 2 of 2)
